Paper: PMC5935738 (part 7 of 7)
Gene lists read by software from the paper's tables and supplementary files (Rummagene). Names were converted to human gene symbols, whatever the organism studied; row order is not kept.

Column: 41598_2018_25451_MOESM2_ESM.xlsx-Sheet1-Unnamed_12
Caption: Supplement Table S3
Genes (2371): ZNF280B, ZNF691, SLC25A42, RAPH1, AGAP3, GOLIM4, ACSL4, MRRF, AKAP12, KCNK1, RAB22A, ICE2, SH3BP2, MTMR4, ALS2, TOMM34, SPRY2, HLTF, IRS1, ZNF92, ONECUT2, AR, CADM1, TBC1D4, WNT5B, GPBP1, CCDC57, NKAP, FGF9, ETFRF1, MACO1, ABRACL, PHLPP2, TCAIM, TAF5, PFN1, CACNA2D1, ENPP4, DIAPH1, NEMP2, WNK3, CDC42SE2, FZD6, BOLA3, DLST, MBNL1, ARNT, SKIL, MLXIPL, MMD, SMARCA1, GSE1, MGAT4A, PNMA1, BTRC, RAB10, MIB1, DHX15, PSCA, RLF, PLXNA2, AHNAK2, MLXIP, ADD2, TPP1, FSTL4, FUBP1, FNDC3A, PGS1, ARMCX2, FRYL, SPTBN2, METTL13, ARG2, UBE2F, DPY19L4, RMC1, HERC5, DCAF8, LGMN, CTDSPL, KCNN4, HDGFL3, SIDT2, TAF9B, MTMR3, GPHRA, ANKRD44, TMEM248, SSR2, PDLIM5, CSNK2A1, RNF144B, SDE2, EIF4E, SESTD1, PHF20, SLC35B2, RABGEF1, FAM168A, DLL1, KHDRBS1, TGOLN2, AP3B1, PIP4P1, TIMM13, ZNF701, MTPN, VEZT, SNUPN, HIBADH, BZW1, PLAG1, TLL1, SLC5A3, GPSM3, MAPKAPK2, ZNF678, DYNLL2, CDS2, ZNF428, PTK7, TMEM63B, SMARCAD1, IARS1, INTS6, KLHDC10, SRSF5, TBC1D14, COPG2, ADAMTS6, MTMR9, TRA, FHIP2A, DGKH, DCAF10, UBE2K, AKIRIN1, RIMKLB, YWHAE, GSTCD, FZD1, PLA2G15, ELL, ATRX, ATP1B1, KLF4, PRKAR2A, CEP350, DDX60L, ABCC10, ZBTB39, CCDC88C, INO80C, CARD10, TADA3, COPS7A, ZFPM2, SAMD4A, YWHAQ, MSANTD3, MINDY2, C12orf75, CYP1B1, MAP4K2, MAPK1IP1L, STARD13, TRIM59, MAFK, PRKAB2, EFTUD2, CARM1, ERCC6, CA12, ERG28, ADARB1, MMP2, CD55, VAMP8, DEXI, DSEL, TSFM, MTDH, CBX4, PHLDA3, EYA1, RNF38, MPND, PFKFB4, SMURF2, BAIAP2, ZFYVE27, DIXDC1, PIM3, GALNT4, WDR45B, SLC36A1, BCCIP, ERAP1, AP5S1, TUBA4B, FAM234B, BRPF3, VAMP1, STX5, GOLGA4, PPP1R2, PAPPA, CCNJL, ASCC3, NUAK2, HAPSTR1, MAF, USP24, PRDM4, PRRC2B, NPTN, ZMYM2, MAP3K3, OLFM1, LRRN2, ZNF469, TIA1, EXOC8, MAP3K13, TJP1, REEP3, CPEB3, HEG1, ZBTB43, UCP2, ANKRD11, EIF4G2, MBD5, PPP3CA, KBTBD4, AURKAIP1, ARL6IP6, PAFAH2, BTG2, GCFC2, WDTC1, VPS37C, NRN1, RGPD8, FEZ2, E2F7, ATG4B, FAM241A, ZNF462, POLD3, RNF217, MFSD2A, VPS26C, PPP1R11, CBFA2T3, DMTF1, GRB2, PMP22, TMEM259, RAPGEF2, IRS2, TKTL1, SFXN5, RALGAPB, NPC2, TOGARAM1, RCN1, CBR3, CRYBG2, NOTCH2, HOXA10, PTPRD, LMTK1, TMEM50A, ARHGAP32, RNF213, TMEM43, GNAL, PCDHA6, AGK, CHD8, CS, TMEM143, BRD2, SLC9A5, RPRD1B, CA2, ZDHHC23, ZBTB44, C19orf12, ETF1, HENMT1, NRBP1, ZRANB1, HEXA, PDE3A, RCOR3, C2CD5, SON, HOXD13, FAM120AOS, SYPL1, PAGR1, ZNF280C, PLPP2, NRARP, NR4A1, CCNT2, PDCD4, NFATC2IP, EIF2B5, RBM7, ATP13A2, UBN2, ZBTB35, WHAMM, TSEN2, HDGF, CHD2, CD80, CLSPN, SYNGR1, XPO5, CD3E, ARL10, CC2D1B, PIP4P2, CLOCK, CEBPG, SLC4A4, RIMS3, E2F3, BLTP2, BACH1, NUP210, PDP1, APH1B, PRPS2, TBC1D8, CERT1, CHMP4B, STX6, DCTN5, SMDT1, SLC25A37, AK4, U2SURP, TNRC6A, ZC3H11A, FBL, INSR, H2BC21, PISD, CGN, MCUB, PLEKHA3, SLC7A2, TM9SF1, CDC5L, APOO, TIMM10B, MAP3K7, GEMIN5, PPP2R5C, GOT2, STK38, CHD1, CYRIB, CHORDC1, GOLT1B, LRP12, CYP2U1, STS, HIKESHI, SPRED1, VCL, POU2F1, CCND1, PPIA, ARL5B, MFSD8, ANKRD6, VPS4A, TMEM79, TYRO3, DYRK2, TARBP1, TATDN3, ARL8B, XPO4, KIF2A, RSBN1, LUC7L2, AMOTL1, DCP1A, EIF5A2, ALDH8A1, RPL13A, HEMK1, KATNAL1, TCF12, TBC1D20, LRPPRC, MAPK9, DBF4B, PPFIBP2, PTPRR, ZNF3, PSMD7, ARK2N, NUP98, SEMA6A, SCAMP3, DNAJB4, HEXIM1, PID1, ACTR2, VCAN, ESRP1, APTX, PI4K2B, IPO11, PELI2, MOSMO, RASSF5, CKB, MINK1, STXBP5, KALRN, PRDM11, POLR1F, THUMPD1, ZNF680, TPPP3, BACH2, GPBP1L1, LRIF1, AMMECR1L, APP, TMEM138, EPM2AIP1, KAZN, DCAF5, SLC39A7, SAR1A, ADRB2, TFDP2, ZNF10, DENND4B, CALM1, AHNAK, INIP, SRSF2, CELF1, GRK3, ZFP91, PDCD6IP, GRAMD2A, ARL1, LRCH3, CNOT8, PABPC1L, SLC35G1, AMMECR1, CCND3, MNT, RO60, FURIN, WDR44, ZNF436, SYF2, SYS1, HECTD1, ZNF449, ICE1, RAD21, RNH1, ANXA11, FSD1, PLS1, RIC8A, NIPBL, ACP2, FKBP1A, NOD1, PCDHA11, YOD1, DMD, SIX4, PPP6R2, KCNJ2, YLPM1, COL12A1, ACO1, ADAMTS3, JMJD4, RUSF1, GABARAPL1, EMB, TMEM183A, CARD16, POLR2D, BLMH, NSG1, GNG12, PPIP5K2, DNAJC16, MED20, RAD23B, PGRMC1, AKAP11, DHX33, SCD, TMED3, GRB7, BTLA, FBN2, CCDC93, TPM2, RNF125, FKBP5, CNPY3, IGFLR1, RANBP6, LRRFIP2, SCAF8, POM121, PTPRJ, PGAP6, MAMSTR, HADH, FOXC1, KATNB1, GPX8, GPAM, CDYL, DPAGT1, DDX52, CHUK, PRKACA, TASP1, ENPP2, SNRPC, ZNF829, PPIL4, C6orf136, CYB561, NAV1, IL15, NAA25, USP6NL, TACC2, TAF15, CREBRF, EIF1AY, EIF2B2, SORT1, SCOC, TMED9, PTRHD1, SLC7A1, OARD1, CIDEB, LTA, SIAH1, HAUS2, RAPGEF1, ZNF609, OSTM1, ATP10D, SLC38A2, PNN, ID2, ZNF608, SGK1, KCNIP2, FAM219B, SGSH, ZBTB5, MAP1S, CLCN4, NAA30, RICTOR, ANGEL1, NUP50, MPP1, PARD6B, JADE1, ZFAND6, MYO5A, KLC1, H2AZ2, NMD3, ZNRF2, KLF12, PPIH, TPRG1, C2orf42, HELZ, FABP5, MGST2, CCND2, DEF8, REEP1, PDE3B, PKD2, SVEP1, EOLA2, PTCD3, CHAC1, MRPS2, HNRNPM, PSAT1, ZNF367, CKAP5, SLC39A9, RCOR1, FEM1C, STC1, SDC4, HOXA3, AGPAT3, CSRNP1, PEDS1-UBE2V1, BCL2L2, ZNF780A, MAN1A1, PMEPA1, KARS1, PLPP6, HSPG2, CCDC85A, TNK2, ZNF106, ACSL1, FGF2, TPM3, WDR47, EXOSC10, SPTY2D1, SH3GL2, RPS6KA5, GABPA, MPRIP, NPM1, BCL9L, AGO1, MBOAT1, TSPYL2, KPNA3, MYBL1, ZC3H12C, MGME1, PTMA, ACSL3, FERMT1, NUFIP2, PSKH1, RAP1A, FRMPD1, NACC2, SMAD7, FRMD6, URB2, ADGRA2, SRSF1, CFAP45, MOB4, ZBTB10, FXR1, CD2AP, NHS, PREPL, CMTM6, EDARADD, SLC35A5, UBE2E2, TMEM87A, AUP1, PGM2L1, MKNK1, YIPF6, WBP11, MTRR, DVL3, GLCE, SELENOS, PLPP3, PNRC2, L1TD1, NSF, CAB39, SLC24A1, SLC15A4, CYP2S1, WWC1, MN1, PARM1, STAMBPL1, AGO3, CSNK1G3, GTF2H1, MCU, PRPF8, RTN3, STYX, EMSY, ARHGEF10, NFATC3, PCDH9, ACVR2B, PTBP3, ITGBL1, TMEM70, C15orf40, SYT14, MFN2, MIA3, TBC1D13, PHACTR2, C11orf68, UBE2O, SPRYD3, RAP2C, C12orf76, GPR63, AP3D1, CDC23, RBFOX2, RPSA, GPN3, HMGA2, MCM2, ANTXR1, C8orf58, SOCS2, SINHCAF, ITGA1, SLC11A2, VPS33B, ZNF385B, PATZ1, INTS1, USP34, SEMA3B, RPL5, WDR43, SLC47A1, PPIL1, IL10RB, P3H2, NDUFAF6, TBC1D7, CDCA4, DNAJC8, SUMO3, RAN, PCDHA10, CSDE1, PABPC4L, CARD19, PLBD2, ZNF567, PMAIP1, FBXL20, TRPM7, PCGF5, RBMS3, SETD2, SERF2, TMEM268, SPRY4, TTL, TRAPPC4, TSLIG3A, CD46, EFCAB6, ACOT7, STRADB, ZBTB8A, NSMF, ZNF267, JUP, STEAP3, SOX9, NFE2L1, PIM1, NREP, HOXC11, BIVM, STX3, PPP1R14C, CDKN2B, HSPA4L, TAP2, DOCK5, CPE, ELK4, IQGAP1, DACH1, SLITRK1, MBNL2, MARK3, HMGCS1, OGT, MORF4L1, FERRY3, ARID1A, PITPNA, RCL1, SYDE1, AP1S2, SYNJ1, C2orf69, LAMP3, ARHGAP18, TXNIP, RTN4, NCS1, EPB41L4B, FAM133A, CDC16, TARS2, NT5DC3, PCDHA9, LZTR1, RNF10, WARS2, TRIM14, HNRNPR, NAPG, NEUROD1, ZZZ3, BRK1, EGLN2, ZNF629, THAP10, PGRMC2, DOLPP1, UTRN, PLD3, RASSF8, BMF, EPHA7, RNF111, PHACTR4, AHCYL2, FHL2, RPP25, JPH1, SPOP, CLASRP, FNIP2, GALNT13, ZNRF3, GNB1, C2orf72, TVP23B, SP1, RPRD2, PALLD, CLCN3, UQCC3, KBTBD2, BLCAP, MAP7, RCN2, RBPJ, GNAS, ANK2, FAM120A, RAI2, PCDHA8, EED, ZKSCAN1, GPAT4, GNA12, SALL4, SPON2, PPRC1, AGO2, OTUD3, GNA13, TXNRD1, PSMB5, RNF13, DUS1L, JCAD, TNFAIP8, CCDC88A, UNC13A, DNAJA2, AGFG2, ZYG11B, INTS8, NEURL1B, ANKRD27, CAMK2N1, FYRD1, CDC25A, PTHLH, FAM174A, SLC25A36, PEX5, KIF23, LY9, RCE1, SLC25A38, EGLN1, ATG13, SF3A3, ANP32E, RGPD4, MAP3K2, SEC11C, MRPS23, RBM24, ANKRD33B, CFLAR, CDIPT, SSU72, LARGE2, AMOT, MPZL1, BACE1, IP6K2, SFXN2, FBXO27, PURB, MYB, PLSCR4, CLN5, HNRNPH2, ASAP1, RETREG3, KLHDC2, BLOC1S6, MEX3B, PRPF39, SRGN, AJUBA, HARS2, FZD3, SLC35A4, TXLNG, MED13, TBC1D9, TNRC6B, SNX16, COPZ1, EXT2, WAC, MDM4, MBP, ABI2, SHOC2, CITED2, ABL2, ORC3, YME1L1, AP2A1, CSGALNACT1, RBM8A, SLC39A10, USP19, BCL2, HTATIP2, GHITM, FLNB, DEPTOR, FAM217B, MGRN1, MAPRE1, RRAGA, SAV1, PAWR, STOX2, SYNCRIP, CTNNBIP1, LIMS1, LYPLA2, N4BP1, AUH, PDK4, CHPT1, CARMIL1, KIF1B, AGO4, HDAC4, SMC6, DHRS4L2, LARP1B, SEMA3C, LIPH, SWAP70, MED7, UBN1, API5, RGMB, KCNC4, CPD, CDC14A, STX1A, MPC1, MESD, YBX1, CD274, CDC42EP2, ZFP28, NDUFAF3, MRPS6, PAG1, DOCK4, SRPRB, NHLRC2, ZBTB34, RIC1, ZNF275, EMC4, CDK6, DZIP1, SMC2, NOB1, MAMLD1, SNRK, PLAGL1, CCT2, LRIG1, LRRTM4, TFCP2, UPF1, CYFIP1, PDPK1, NCOR2, DDRGK1, NCBP3, KXD1, TLN1, SYDE2, IRF2BP1, HSP90AB1, UBAC2, BORCS6, IRF1, ARHGAP12, TBK1, SBNO1, MPDZ, ZNF398, ZNF875, ARV1, SRPX, WASL, WDR37, CNIH2, G3BP2, DEDD, PAFAH1B1, FBLN1, DDX10, SUCO, DTD2, IFNLR1, NAE1, CCSER1, IPO9, SMCO4, FADS2, GCC1, SESN1, TBCCD1, RWDD4, PFAS, PRKD3, SOX11, ZYX, ZNF207, KLHDC8B, TM4SF1, PHIP, TUBB, PRTG, ASNSD1, TMEM258, LDAH, KCNK5, DUSP3, ARMCX3, ASH1L, TMEM184B, LAMTOR4, SIPA1L2, STON1, KPNA1, ZNF362, FGF7, BLZF1, TYMS, PAK2, ADAR, ETS2, ASPH, SH3BGRL2, RAB27B, FAM91A1, VAV2, HIRA, PCNX1, CNTNAP1, RAD9A, TRIP10, IL6, SYT4, SBDS, SATB2, NLRX1, MMS19, MPV17, ALX4, ZDHHC14, FOXK1, CHD7, PIAS2, TMC7, HSPA1B, RFLNB, SNRNP48, NR2E1, CA8, IP6K1, PANK2, TMEM167B, PPT1, LEMD3, OTX1, AMIGO3, SPECC1L, DSG2, MAP2K3, GLUD1, RPS6KB1, NUAK1, ZNF28, LAMC1, ARL2, SELENBP1, SLCO3A1, AP1S3, IAH1, GPR180, LMAN2L, VAPB, CDK13, SOWAHC, ZNF397, NUCB1, CCDC85C, SGPL1, PTPN4, HECTD4, CD164, C1orf198, CDK10, CANX, PLS3, CGGBP1, FRAT2, IGF1R, CXCL10, PAX9, ATXN2, HIGD2A, RAB23, ZNF326, CYB5B, ESRRA, CNBP, ASPRV1, KLHL2, CHEK1, RBMS1, ACSS2, ZSWIM3, ARHGEF12, DNAJC24, CEBPB, ARL6IP5, SRRM1, PTGR3, PURA, SNAP25, DPH1, CMC4, DDX21, EIF5AL1, DDX3X, MTMR10, FLCN, BPTF, SLC16A1, TTC14, ADIPOR2, ATXN7L3, SOX5, PPP2CA, ATG14, SAFB2, HUWE1, N4BP2L2, TLE4, B4GALT1, DNM1L, TOE1, PCBP2, EXTL3, CDC37L1, CCDC6, PCLAF, OSCP1, RLIM, GPATCH2L, TMEM201, THAP12, ARMC5, ENTPD7, YWHAH, CEP20, ZC3H13, PLEKHA1, CSRNP2, MYCN, TSC22D1, FOSB, CCNJ, DGKE, PCDHA2, RIF1, PAN3, MSRB2, ANO3, IPPK, CDADC1, TTLL7, CCNY, HECTD2, YRDC, RAB8B, CAMSAP1, STK33, RUNX1T1, RPL15, RNF24, CNN3, TNFSF9, EIF4B, FBXO21, SLC30A4, CD48, GLRX, DNAJB14, PHACTR1, FAM110C, KIF1C, RNF19A, CACUL1, POLR3D, SEC24A, KLHL18, FCF1, PPARGC1A, TMEM156, KLC2, CTDSP2, CD151, CREBZF, VMA21, PPT2, SDCBP, PCDH7, ANAPC13, CHD6, SRSF11, NEBL, SMAD5, ALDH1A3, SCAI, PPM1D, HAS2, GALNT1, PTPN12, GLIPR1, TNFAIP3, DCTN2, BCL9, PHKA1, ZNF317, PIKFYVE, LRBA, USP31, FANCI, PSAP, GORASP2, SNCG, WNT3A, PARP12, CNOT6L, SLC30A3, EIF5A, TRPC1, ESRP2, GOLGA7, HIP1R, SPARC, CAP2, PKDCC, FAM89A, TMEM245, KMT2C, AEBP2, SOBP, CHD9, UQCRC2, CIBAR1, MFAP3L, REXO1, FRY, DRAM1, PYM1, PTCH1, SH2D2A, TSPAN7, TRIAP1, DUSP5, BCAP29, UBE2I, PFN2, COL13A1, MACF1, RBM12, TRAPPC11, AREL1, TMEM154, PLAGL2, RAD51D, ACTR1A, TRAF4, NSMCE3, HNRNPDL, PIP5K1B, SESN2, ASB7, UHMK1, M6PR, RAB11FIP2, PTPRM, TSC22D3, THAP6, SFT2D3, VTA1, DPH6, ZNF343, FNDC3B, MTM1, USP9X, VPS13D, EMP1, KIF5A, ARIH1, PHF3, ZCCHC2, GSKIP, THAP2, COPS7B, RECK, PDCD11, PPP2R5A, BCAT2, DUSP14, SENP5, BDNF, CRAMP1, DYNC1LI2, NEO1, RAB35, KITLG, DCUN1D5, HELB, TXLNA, SDHAF4, ZBTB46, TMEM260, DYNLT3, IGHMBP2, LITAF, KHDC4, GATAD2B, DNAH14, SLF2, ZBTB33, DENND4A, BECN1, IRF2BP2, UBP1, C5orf24, IRX3, TRAM1, OAS2, SOS1, CDC25B, TMEM161B, ARMH3, TBP, LRIG2, SHROOM3, RPP30, RORA, G2E3, ESPN, NOL4L, CPSF7, SAT1, ITGA2, ATP7A, LIMD2, ATXN1L, MED1, AFF4, LYST, UTP25, TACC1, SENP2, CDR2L, ZNF410, COL3A1, THEMIS2, RASGEF1B, RNPS1, MAP3K4, TFPI2, NYNRIN, GATA6, GAPVD1, STXBP2, IPO5, TMEM135, HMGA1, CAPRIN1, PTBP2, HK1, RFC3, MOB3B, GLA, CHRNA5, ZNF627, SKI, AK9, ARHGAP17, EPG5, MYT1L, FRAT1, CDK5R1, ZNF652, TBL1XR1, USP2, ZBTB11, BCLAF1, TAF6, NMT2, POLR3F, STK38L, RNF138, CCNE1, RUNDC3B, NXPH4, PEBP1, TRNT1, DNAJC5, PCDHA7, GPATCH1, IFT74, HNRNPA1, NUP58, ARRDC4, PRDM2, RBM25, LMNB1, STXBP1, ACOX1, PNPO, USP12, PPM1A, PLCXD2, EIF1AX, ACVR2A, OOEP, GPR137C, NFIB, MAP2K1, PPP1R13B, BRWD1, MYO5C, BAG4, ANKRD46, UPF2, MIGA1, RELT, ZMAT3, TOR1B, PLEKHB2, LOXL1, PHC2, PRKAR1A, ATXN7L1, B3GNT2, CLIP4, PHF19, RPS6KA3, CSF1, TMEFF1, ATAD5, NAA16, NAA15, TCTN1, SDHC, OCRL, RNF43, ENTREP3, MYO1G, USP14, PCDHA1, TIPARP, SUB1, USP36, SIK1, TMEM74B, PSEN1, ETNK1, USP53, SMARCD2, IVNS1ABP, SAFB, RAB40B, RAB9B, PIGB, SLC25A22, ALAD, RNMT, NCK1, NOP2, ANKRD37, DNAJC9, SMYD5, SRGAP2, TMEM250, EIF2S2, HSPE1-MOB4, UTP11, PSMD9, SOAT1, TLK1, ZC3H6, HMCES, MANBAL, ZNF91, HNRNPL, YIPF4, CLCN5, KCMF1, RACGAP1, CCNYL1, SLC22A3, RDH13, PI4KB, ATP5MC3, RAB11FIP5, TBC1D31, ABCA5, KMT2A, SRPRA, BFAR, PCDHAC2, PALM2AKAP2, CCNT1, IRF4, FAM161A, ZER1, FBXO33, UVSSA, KLF5, TXN2, STXBP3, MLLT6, CMPK1, UBE2W, PNISR, NARF, LRP1B, GTF3C3, ALKBH5, KIF5C, SLC25A35, PELO, CDK12, EPHB4, FERMT2, PDCD10, EN2, NISCH, KIAA1217, EXOSC1, LRCH4, LCP1, ARL3, MMACHC, NSD2, OTUD4, RAD50, ERLIN1, TIMM22, ASPNAT, UQCC1, LCOR, SAMD10, FBXO10, FOXP2, LRRC58, ZFAND5, BTAF1, SLC38A9, SETD3, NECTIN1, PEG10, VDAC3, CYB561D1, CYP26B1, SUGP1, TRAPPC3, PPP3CB, LSS, SLC71A2, DCBLD2, RBSN, TMEM87B, GCC2, KCTD1, ITSN1, BAG5, ADAMTS5, RBBP6, UBE2J1, MRPS18B, CCDC47, CCDC68, UBE4A, EXOC6, FOXO1, CRTC3, NDEL1, DPH3, PCSK6, ATG9A, PRKAA1, TGIF2, TMEM14A, UBAP1, NECAP1, MFAP5, HERC6, NCAPG, UBE4B, CAMK4, SLC44A1, IKBKB, FASN, ZFHX4, THRAP3, GADD45B, ADGRL1, JARID2, USP3, SPOCK3, GRB10, GNAI3, SYNRG, GDI2, PGM1, PPP6C, NFS1, STAG2, IRAK2, RTF2, GIGYF1, GOLGA1, PABIR2, ALX1, FOXRED1, INPP1, ERLIN2, MYADM, ZNF548, FAM135A, TRAF6, PEX13, XPO7, SMYD4, WSB1, PLEKHA5, SLC25A12, ATOX1, OBI1, CDK17, CASK, ETV1, NEIL1, LAPTM4A, RBM6, PDIK1L, PSEN2, SOCS5, USP54, RAF1, TTC1, SLC4A7, HELLS, UBE2Q1, PAQR3, RNF149, SLC39A1, SLC20A2, EOLA1, UVRAG, CCDC126, DDX3Y, COG3, WBP1L, ADAMTS1, LRRTM2, NEXMIF, RAD51, MTCL1, ZKSCAN2, POP4, LCLAT1, CALU, CREB5, RPS6KB2, KLHL26, KATNA1, SPIRE1, LYPD5, FZD10, DICER1, CDK5RAP1, TSPAN5, GIT1, EIF3H, MLLT3, FAM199X, AHR, CCNE2, ADGRL2, SUN1, ACVR1, ELL2, WEE1, LATS2, SLC25A43, TRIM2, AKT3, PPIF, CACNA2D3, USP25, SNX33, ZCCHC14, TOMM20, GPANK1, SMURF1, SALL1, YEATS2, WDR41, TUT1, ZDHHC17, PALD1, CNTNAP3B, YAP1, UBFD1, DDX17, LIPE, IRF2BPL, ADAT2, RSPO3, MED26, MEX3C, TARBP2, UBL3, CPNE1, SNX5, RARB, USP15, SLC26A6, ISOC1, CEP55, NUCKS1, NR2C2, HOXC8, HOOK1, NCKIPSD, MTFR1L, CRKL, TMEM45B, LRP2, TMEM86B, MGA, ARHGDIA, PTPN3, ESS2, HAUS3, RTCB, SCMH1, PANK1, ZHX1, ATP13A3, SPECC1, ZCCHC3, SRPK1, MIDEAS, MKX, ZFHX3, AADAT, PAPOLG, KIF5B, RANBP9, PPM1H, GNPTAB, UBR3, GPATCH8, CUL2, SCAPER, LY6E, FEM1B, WWP1, PTAR1, LCN10, PLRG1, PRPSAP2, TBC1D19, ARMC8, ADH5, B2M, FASTKD2, PCYOX1L, TCFL5, TMCC1, NARS1, LUZP1, ZBTB41, VTI1A, PCDHA3, MON1B, SUZ12, KCNG3, CWC15, OTUB1, MAP3K20, SLC2A3, USP42, PPP2R1B, TMEM219, MATCAP2, MAN2A2, ILF2, FAM117B, NCOA4, ENSA, UBR2, REV3L, TUBA1A, KIF18B, ZSCAN9, MTCH2, TET3, SRSF10, NUMB, LAMP2, UBE2E3, ZBTB9, SACM1L, AQP11, BCLAF3, DDX54, FNIP1, NF1, UBE2Q2, ELOVL6, FBXO28, FBXW7, SOS2, TAOK1, ACACA, ADGRE3, ANKRD29, JADE2, SPEN, SSR1, TCEAL9, RABGAP1, UFM1, STRADA, MAP2K4, TMEM100, ARMC1, DENND1B, LRIG3, PAFAH1B2, GRAMD2B, LCORL, MEF2D, ITGB1, DCUN1D4, CCNG1, KDSR, RETREG2, NPR3, MT1E, WHR1, FUBP3, EDA, TAOK3, CDC27, SACS, ECHDC1, DYRK1B, MOV10, AXIN2, DYNC1I1, WDR11, VEGFA, JAZF1, WDR82, CELF2, MKLN1, SPAG7, LATS1, GPN1, PRR3, EPB41L1, TAF7, CAPZA2, JUNB, BSDC1, CMTM1, SOCS6, RPP14, EPB41L4A, TM7SF3, ZNF532, RTL8C, SAMD11, GCLC, ENAH, CNNM2, EFNB2, OTOGL, SRP72, UBTD2, FHIP1A, YTHDC1, SERBP1, RASA2, GDAP2, OIP5, SEMA6D, CDC42, HPRT1, MCFD2, JAKMIP2, GAREM1, TRIM35, WDR33, PEX19, ACAD11, RASA3, YTHDF1, BHLHE40, PNPLA7, ADSS2, SLC49A4, LYPLAL1, METTL4, CYLD, PNPLA6, POM121C, FAT3, CCDC18, ZBTB2, C11orf24, PDAP1, TMEM41A, PSME3, EIF4G1, LRRC1, SNRPA1, DLD, SNAI2, AP2B1, GLS2, FNTA, MAPKAPK5, TUSC3, RNF41, MAP3K9, POLR1A, SMAP1, UBA6, ZBTB18, MED9, DENND6A, SEC61A2, ZNF622, DVL1, ATXN7L3B, AVL9, FOXF1, CREG1, ABCF1, SELENOI, IFT70A, KIF3B, MADD, ZHX3, AAGAB, SNX11, PDPR, CLASP1, DNAJC10, TNPO1, EXOSC2, ELMO2, MICB, PDIA6, ANKRD13B, MAP4, NAA60, SAYSD1, HIPK2, MAT2B, UBE2H, ZNF697, MAMDC2, MLYCD, HGF, LTA4H, DESI1, CHIC1, NBR1, F2RL1, KLHL15, PABIR1, SCARB1, ANKRD13D, SLC9A6, PAM, RBBP9, DHTKD1, CDA, ABCC5, TGFBR3, RNF128, UBR1, CD47, DENR, ATF6, AMER1, PCYOX1, LONRF1, BCL7A, MED15, MORN4, TMEM255A, MAP3K11, TNIP2, COP1, SEL1L3, APLN, HLA-E, RGPD5, FECH, GALC, AKIRIN2, FOXP1, SEH1L, ZNF707, USB1, PURG, TNKS2, SSRP1, VDR, HACD2, CRIM1, SLC26A2, LAMTOR3, WDR4, HMGB3, PHC3, SLC1A4, SUPT16H, LYSMD1, PEX12, CCDC28A, IGF2R, CDV3, NIN, CCDC32, FGFR1, EIF3A, NHEJ1, TATDN2, HSF2, TBPL1, PIK3C2A, NAPEPLD, UBAC1, MED11, NMT1, SMPD1, SAE1, C8orf33, TIMM23, SMAD3, SLC2A13, ATRNL1, EVI5, PCDHA5, TCF3, DPYSL3, MSL1, BAZ2A, GGA3, NIPSNAP2, DCAF7, ARPP19, CD70, HNRNPA2B1, PCDHA12, SNIP1, NFIC, PALS1, COPS2, LMO7, RGPD6, TMEM41B, TSEN15, PLA2G12A, SLC9A8, PLPP1, XPR1, UBXN2B, TSC22D2, UQCC4, TMPPE, GALNT7, CPEB4, RRAGC, PRRC2C, SS18, DHDDS, FAT4, FOSL1, TNIP1, SUN2, TAB3, KMT5B, ARK2C, EHBP1, IDH3A, KTN1, MCMBP, MTMR14, CAAP1, RTF1, TRAK1, MRPS35, MYO5B, RUBCNL, CPEB2, ERP44, LRP6, TSC1, KIF21A, SCN8A, SIRT4, POU2AF1, TNFAIP1, WAPL, APC, C1orf21, TRAPPC2, FEZF1, PPP6R3, SUGT1, PPP2R1A, ZC3H7A, AASDHPPT, TRIM37, CCNB1, AFAP1, AP3M1, CBFB, LYSMD2, ARFGEF2, NUP160, PIK3R1, IPO7, ITGB3BP, KDM6A, RFK, DNAJC13, CLU, ANKIB1, MAPK3, ZMYM6, RAB4B, ITPRID2, MAPDA, L2HGDH, POLQ, UNC5B, ICMT, KPNA6, WIPI2, CBX5, GATAD2A, TTC5, TMEM237, ARL14EP, CPSF6, STX17, ING3, TTC21B, EFNB1, RUBCN, NSD3, VAMP4, TGM2, DYRK1A, SPTLC1, HMBOX1, EZH1, NHLH1, OPA1, PCDHA13, SETD1B, CTIF, DECR1, TRAK2, CAMSAP2, RPH3AL, ARMCX1, POLE4, RREB1, ARCN1, MBD1, TASOR2, ZNF589, KLHDC3, ARHGAP5, EMC6, B3GAT2, CAST, FAM107B, SFXN1, GTF3C5, ATP6V1B2, EXOC5, IL2RB, TBCEL, TTPAL, UNG, CYB561A3, PIP4K2C, RAB9A, CNOT2, EXOSC9, ACBD5, RARG, NUP133, PRR5, TMEM33, DNAJC25, FKBP1B, COL4A1, DEPDC1B, TRIM36, LSM11, ZDHHC16, EYA4, ARHGAP35, SLC12A2, TFAP4, PCDHA4, HIGD1A, MED27, DCTN4, TEAD1, ANLN, SPATS2, POLDIP3, TP53INP1, ARFGAP2, ANKS1A, RPS6KA6, AMD1, PA2G4, ZSCAN31, KPNA4, SNTB2, TSN, SOX6, YARS2, UBE2Z, UBE2B, CAMTA1, CLDN12, CMTM4, FAM81A, KANK1, PCDHAC1, ATG5, VAT1, WSB2, SMAP2, ANKRD12, ADNP2, PLPBP, CSNK1A1, SLC41A2, TMEM131, STIM1, EFNA3, FRA10AC1, NUDCD2, QKI, SNCA, PRKCD, CTSL, OSBPL3, RFWD3, LURAP1L, UBE2V1, CBX2, TCERG1, ITPR1, TADA1, ZNF180, RELN, FRS2, ANKRD40, GAN, EDRF1, AGPAT2, BTF3, ATE1, HACD3, VTI1B, POFUT2, ITGB8, RHPN2, IMMP1L, SDF2, PCMT1
